Source: Rummagene, which extracts columns of genes from supplementary tables. Genes are given as human symbols even where the study used another organism, and not in the table's order.

Genes (17): CEND1, B3GALT4, CDH11, TFRC, PLXNA4, ST8SIA6, MN1, ALKBH2, CXCL1, FRAS1, SARM1, ARHGAP4, G0S2, MAGED4, QNG1, CFAP45, MT1E
Column: 42003_2025_7955_MOESM2_ESM.pdf-2-Unnamed_0

Paper: PMC11971441
